Source: Rummagene, which extracts columns of genes from supplementary tables. Genes are given as human symbols even where the study used another organism, and not in the table's order.

Genes (116): TRIM15, HOXA13, SFRP1, CDCA7, STRIP2, NAP1L2, MMP12, FNDC5, SRMS, SYNGR1, UBE2QL1, BEX2, FAM111B, CARTPT, POLQ, C7, PLN, CENPU, FAM81A, CHRDL1, RBPMS2, SCUBE2, COL10A1, CDC7, PHYHD1, AGTR1, TAFA4, AQP10, FCHO1, ADAM12, SALL2, STMN2, ORC1, DMD, RNF150, ABCA8, KCNK3, CXCL3, PCSK1N, FNDC1, SNX10, DUSP26, GAMT, PLEKHS1, HOXA4, APOB, MMRN1, CGNL1, PSAPL1, CNTN1, TMOD1, NFE2L3, APOC3, GHR, ARL4D, ARHGEF38, KCNA5, SLC22A17, MAPK4, ASF1B, HSPB6, BEND5, MAP6, ACKR1, FOXS1, RDH12, NPTX1, ANKRD65, HSPB8, SRPX, SPC25, FABP4, SLC17A9, MMP11, UBE2T, PARPBP, CHRM2, DDIAS, RAD54L, PLCXD3, COL4A5, RGN, KIF15, EZH2, CRYAB, FAP, LMOD1, ZNF367, CST2, INHBA, AGMAT, KIT, MYB, STIL, C1QTNF7, NGFR, CDH19, NTN1, CTHRC1, EFS, MUC13, ADCY5, ADAMTS12, PPP1R1A, BEX1, CDO1, PCOLCE2, TMEM100, KCNB1, SLC5A5, SNCG, GFRA1, C14orf132, C8orf88, UHRF1, FRRS1L
Column: mmc2.xlsx-DEGs_of_three_subtypes-The_DEGs_of_ARID1A_type
Caption: GC samples with mRNA, microRNA (miRNA), and DNA methylation expression profiles and follow-up data (**Table S1**)  Table S1. The original data used in each analysis process

Genes (77): MMP11, LGI4, CHRDL1, CTHRC1, HOXA13, SCUBE2, TAFA4, MUC13, LMOD1, MFAP2, MAGEA3, ADAMTSL3, FAP, SFRP1, MMRN1, TMOD1, MATN3, KCNK3, PLCXD3, DDIAS, PROC, SSBP2, FOXS1, PPP1R1A, KCNA5, GHR, UHRF1, IGFBP1, FRRS1L, NFE2L3, RDH12, C8orf88, KCNB1, FABP4, ADAMTS12, COL10A1, C1QTNF7, ABCA8, FNDC1, STMN2, AGTR1, RNF150, INHBA, CDH19, CARTPT, PCOLCE2, F5, TMEM100, SPC25, SFRP4, UBE2QL1, GNGT1, C7, ANKRD35, MMP12, ACKR1, CD36, MAGEA10, SLC17A9, ADAM12, GFRA1, CHRM2, KIF15, CDO1, NAP1L2, NPTX1, CST2, CLDN6, CRYAB, PLN, RAD54L, KIT, ASCL2, CNTN1, TRIM15, STIL, DKK1
Column: mmc2.xlsx-DEGs_of_three_subtypes-The_DEGs_of_TP53_type
Caption: GC samples with mRNA, microRNA (miRNA), and DNA methylation expression profiles and follow-up data (**Table S1**)  Table S1. The original data used in each analysis process

Genes (20): SFRP4, COL10A1, COL8A1, APOA1, ADAMTS12, RDH12, CST2, TMPRSS15, FAP, SLC5A5, APOC3, MMP11, CIDEC, ADAM12, INHBA, AQP10, FOXS1, FNDC1, APOB, CTHRC1
Column: mmc2.xlsx-DEGs_of_three_subtypes-The_DEGs_of_CDH1_type
Caption: GC samples with mRNA, microRNA (miRNA), and DNA methylation expression profiles and follow-up data (**Table S1**)  Table S1. The original data used in each analysis process

Genes (121): PLN, CENPU, FCHO1, UBE2T, SCUBE2, MYB, MAP6, UHRF1, NGFR, PSAPL1, HOXA4, FAM111B, PLEKHS1, MMRN1, SFRP1, PCSK1N, C7, STIL, APOB, COL8A1, HOXA13, ADAM12, NPTX1, AGMAT, CD36, C1QTNF7, BEX1, MMP12, GNGT1, PLCXD3, LMOD1, MMP11, PHYHD1, ACKR1, NFE2L3, TAFA4, SNCG, ANKRD35, INHBA, SLC22A17, APOC3, LGI4, NTN1, ADCY5, FNDC1, POLQ, ASF1B, GAMT, SYNGR1, CHRM2, CST2, PROC, GFRA1, DDIAS, RDH12, IGFBP1, BEND5, SALL2, MAPK4, AQP10, BEX2, ANKRD65, ARHGEF38, HSPB6, NAP1L2, CIDEC, DUSP26, FAM81A, RBPMS2, ASCL2, APOA1, DMD, KIF15, CTHRC1, RAD54L, MATN3, COL10A1, KIT, UBE2QL1, ARL4D, ORC1, F5, MAGEA3, KCNA5, MFAP2, RNF150, PPP1R1A, CDO1, CDH19, GHR, CDCA7, FRRS1L, STMN2, CGNL1, KCNK3, PARPBP, FOXS1, HSPB8, FAP, CHRDL1, COL4A5, ABCA8, SPC25, AGTR1, ADAMTSL3, PCOLCE2, CXCL3, CNTN1, CDC7, FABP4, CARTPT, FNDC5, CLDN6, KCNB1, EZH2, DKK1, ADAMTS12, MUC13, SSBP2, CRYAB, EFS
Column: mmc2.xlsx-DEGs_modules_and_parameters-The_DEGs_network
Caption: GC samples with mRNA, microRNA (miRNA), and DNA methylation expression profiles and follow-up data (**Table S1**)  Table S1. The original data used in each analysis process

Genes (118): APOC3, COL4A5, COL10A1, PLN, IGFBP1, AGTR1, NAP1L2, PCSK1N, TRIM15, NGFR, FAP, TAFA4, FOXS1, CIDEC, EFS, STIL, PHYHD1, BEX2, MATN3, CRYAB, C7, CDCA7, UBE2T, MAP6, SRMS, GHR, PPP1R1A, PSAPL1, COL8A1, SRPX, GAMT, GFRA1, STMN2, KCNK3, MAPK4, RNF150, APOB, CENPU, FNDC1, CDC7, ADAMTS12, KCNB1, SFRP4, HSPB6, TMPRSS15, HOXA13, PCOLCE2, HSPB8, GNGT1, SCUBE2, APOA1, FABP4, TMEM100, MUC13, CTHRC1, MMP12, HOXA4, RGN, FNDC5, CHRDL1, CXCL3, NFE2L3, MAGEA10, CLDN6, ZNF367, SSBP2, SNX10, SYNGR1, DMD, TMOD1, PLCXD3, RBPMS2, PROC, SALL2, ADCY5, NTN1, POLQ, FAM111B, LMOD1, ORC1, SFRP1, CDH19, KIF15, CST2, DKK1, FRRS1L, UBE2QL1, CHRM2, F5, CNTN1, PLEKHS1, UHRF1, CD36, MMP11, RDH12, MFAP2, LGI4, INHBA, KCNA5, RAD54L, CARTPT, SNCG, NPTX1, STRIP2, MAGEA3, PARPBP, MYB, MMRN1, SLC22A17, KIT, ADAMTSL3, EZH2, DUSP26, SLC17A9, DDIAS, FCHO1, ARL4D, SPC25
Column: mmc2.xlsx-DEGs_modules_and_parameters-Unnamed_1
Caption: GC samples with mRNA, microRNA (miRNA), and DNA methylation expression profiles and follow-up data (**Table S1**)  Table S1. The original data used in each analysis process

Genes (72): ANKRD65, ARL4D, HOXA4, MFAP2, BEX1, AGMAT, DUSP26, CDC7, MATN3, MYB, ASCL2, SNX10, ANKRD35, FNDC5, CXCL3, MAGEA10, UBE2T, HSPB8, MAGEA3, SSBP2, SNCG, FCHO1, PARPBP, SRMS, COL8A1, RGN, COL4A5, NGFR, BEND5, DMD, SLC22A17, PHYHD1, ORC1, SRPX, EFS, CLDN6, DKK1, TMPRSS15, FAM81A, LGI4, HSPB6, EZH2, CGNL1, CENPU, APOA1, FAM111B, PROC, C14orf132, SYNGR1, MAPK4, ADAMTSL3, SALL2, PCSK1N, CD36, NTN1, GAMT, IGFBP1, ASF1B, RBPMS2, CDCA7, ZNF367, PSAPL1, ARHGEF38, POLQ, MAP6, CIDEC, GNGT1, ADCY5, PLEKHS1, F5, BEX2, STRIP2
Column: mmc2.xlsx-DEGs_modules_and_parameters-The_modules_of_each_subtype
Caption: GC samples with mRNA, microRNA (miRNA), and DNA methylation expression profiles and follow-up data (**Table S1**)  Table S1. The original data used in each analysis process

Genes (46): FAM111B, EZH2, CDC7, CENPU, SYNGR1, DUSP26, CDCA7, HOXA4, EFS, ADCY5, COL4A5, DMD, FCHO1, BEX1, MAP6, POLQ, ARL4D, SRMS, BEND5, PARPBP, BEX2, AGMAT, ZNF367, UBE2T, ARHGEF38, SALL2, NGFR, SLC22A17, HSPB8, NTN1, PHYHD1, SNCG, ASF1B, HSPB6, SRPX, ANKRD65, MYB, FNDC5, RBPMS2, DEGS1, PCSK1N, MAPK4, ORC1, GAMT, STRIP2, RGN
Column: mmc2.xlsx-DEGs_modules_and_parameters-The_network_parameters_for_DEGs_of_ARID1A_type
Caption: GC samples with mRNA, microRNA (miRNA), and DNA methylation expression profiles and follow-up data (**Table S1**)  Table S1. The original data used in each analysis process

Paper: PMC9843270
